Paper: PMC8106105
Gene lists read by software from the paper's tables and supplementary files (Rummagene). Names were converted to human gene symbols, whatever the organism studied; row order is not kept.

Column: atm-09-08-736.nxml--MiR-21_targets
Caption: biomarker for tumor recurrence and survival of HCC patients following orthotopic liver transplantation (276) (**Table 3**)  Oncogenic effects of miR-155 in hepatocellular carcinomaIGFBP3PTENSOCS1TP53INP1FOXO3ACTHRC1ARID2SOX6FBXW7
Genes (8): HEPN1, IGFBP3, KLF5, NAV3, PDCD4, PTEN, RECK, TIMP3

Column: atm-09-08-736.nxml--MiR-155_targets
Genes (9): ARID2, CTHRC1, FBXW7, FOXO3, IGFBP3, PTEN, SOCS1, SOX6, TP53INP1
